Paper: PMC12168499
Gene lists read by software from the paper's tables and supplementary files (Rummagene). Names were converted to human gene symbols, whatever the organism studied; row order is not kept.

Column: NIHMS2076308-supplement-Table_S3.xlsx-TF_sensitive_genes-Unnamed_4
Genes (18): IRF1, GATA1, BCL11A, LDB1, IRF9, SNAI2, RUNX1, LMO2, SPI1, NFE2, ATF4, TAL1, SOX12, MYB, KLF1, GFI1B, FOSL1, GATA2

Column: NIHMS2076308-supplement-Table_S2.xlsx-Table_S2_TF_sensitive_ACRs-Unnamed_4
Genes (13): ATF4, RUNX1, GFI1B, LDB1, BCL11A, MYB, FOSL1, LMO2, TAL1, SPI1, NFE2, KLF1, GATA1
